Gene lists read by software from the paper's tables and supplementary files (Rummagene). Names were converted to human gene symbols, whatever the organism studied; row order is not kept.

Genes (35): A2M ADAMTS8 AEBP1 ANGPTL7 ARAP2 CCDC85A CHST11 COL1A1 COL1A2 CRISPLD2 DCT EGR1 EMP1 FBN1 FKBP5 FN1 GFOD1 GJD2 GPNMB GUCY1A2 KLF9 KLHL13 MFAP4 MUC1 PRRG4 RASD2 SCG5 SH3PXD2A SLC24A2 SLC8A1 SPP1 STK32B TFCP2L1 TMEM144 TRIB2
Column: iovs-66-5-4_s001.pdf-11-Ensembl_ID; iovs-66-5-4_s001.pdf-11-Gene_name

Genes (34): ADAMTS9 ARRDC4 BDKRB2 C3 CCND2 CPE CRYBG1 ELK3 KRT17 NEB NPFFR1 PLAT PRELP RAB39A RBMS3 RDH10 RIN3 RP1 RTKN2 SAMHD1 SERPINF1 SH3BP5 SLC38A4 SLC5A12 SLC9B2 STBD1 SYNPR TAGLN TBC1D1 TFRC TGFBR2 TYRP1 ZBTB16 ZNF488
Column: iovs-66-5-4_s001.pdf-13-0

Genes (35): ADARB1 ARRDC3 CD44 CD74 CES4A CPVL CRYM CX3CL1 DPYSL3 EMILIN3 EYA2 GADD45A GALNT6 GPR37 GPRC5A HLA-DRA HMOX1 IER5L IGFBP2 KIF5C KLC3 LRRC7 MGP NCAM2 NFIL3 PLAUR PLLP RASGEF1B RFTN1 SACK1F SERPINB8 SLC38A3 TEK TNFSF15 ZSWIM6
Column: iovs-66-5-4_s001.pdf-14-0

Genes (38): ABLIM3 ALPK3 ALPL B2M CAMP COBL COL18A1 COL7A1 CPAMD8 CSPG4 CTNNA2 CXCR4 CYBB ENTPD8 FSHR GLIPR1 GULP1 HES5 HIF3A HLA-B HLA-DPA1 KCNJ4 LGALS3 LIMS2 LIPH MAOA PLK5 RELT SEPTIN6 SERPINE1 SORCS3 SPHK1 SYT10 TUBB2B VGLL3 WNT2B ZFP36 ZNF521
Column: iovs-66-5-4_s001.pdf-15-0

Genes (36): ADAMTS4 ADAMTS7 AHNAK2 ANKRD53 APOE ARHGAP20 CEBPB COL16A1 CYP4F12 DTX4 EFNA5 FOS GNG2 KDR LINGO1 LPA LRRC32 LRRC8C MTHFD2 MYOZ1 NR4A1 NRCAM PCDH19 PLEKHA6 PPP1R3B PRLR RGMA SEC14L6 SLC43A2 SLC6A15 SMTN SOST SOSTDC1 STRA6 STRIP2 TNFAIP2
Column: iovs-66-5-4_s001.pdf-16-0

Genes (37): A4GALT ACTA2 ADAM22 BGN C10orf53 CFI CKMT2 CPZ FGFR1 GFPT2 HBEGF HTRA1 ITGBL1 KCND3 KCNMA1 KCNV1 LRRC3B MAFF MDK MYLK PDGFB PMEL PYGL RAB42 RELB S100A1 SBSPON SERTAD4 STAB1 SVEP1 TCF7 TMEM100 TMEM178A TNFAIP3 TNFRSF12A TNFRSF1B UNC5D
Column: iovs-66-5-4_s001.pdf-18-0

Genes (35): ADAMTS2 AP1S3 ARHGDIB BCAN BMAL2 CADM2 CHL1 CORO6 CSF1 DEPP1 DUSP6 EFHD1 FGF10 FMNL3 FRAS1 GPX3 HLA-DRB1 HLA-F ITGA11 LHFPL6 LOXL4 PADI2 PAPPA PDE4D PHYHIP PRKCG SBK2 SLC38A1 SLC5A5 SLC6A1 STMN3 TMEM221 TSHR ZNF154 ZNF560
Column: iovs-66-5-4_s001.pdf-20-0

Genes (36): C1QTNF5 CCL2 CES1 CHST9 CILP CLEC18B COL6A3 COL9A3 CPLX1 CTSS DACT1 DAPK2 DYSF ETS2 FBLIM1 FOXC1 ICAM1 IGF2 KRT4 LMX1B LPL OAF PDLIM3 PKHD1 PRUNE2 PTPN3 RELN RHEX RYR3 SACK1A SIPA1L2 TGM2 TYMP UBD VCAN VSTM2B
Column: iovs-66-5-4_s001.pdf-22-0

Genes (38): ATP6V1B1 CCDC33 CDH20 COL11A2 DUSP4 HS3ST5 HS3ST6 IFI44L IFITM1 IGFN1 ITGA5 ITGB2 JAG1 KLF2 LAMB1 LAPTM5 LRRC39 LY75 LY75-CD302 NCF2 NRP1 OLFML2B PDE3B PITPNM3 PTCHD4 RAB3B RBPMS REEP1 SDC1 SDC3 SLC4A4 SMCO3 ST6GAL2 TGFBI TINAGL1 TRABD2A WNT7B ZNF671
Column: iovs-66-5-4_s001.pdf-23-0

Genes (11): AQP3 C1QL2 CA12 CAV1 CD24 CDH5 GPR3 LGSN PLXNA2 TMEM265 TPM4
Column: iovs-66-5-4_s001.pdf-24-ENSG00000100122; iovs-66-5-4_s001.pdf-24-CRYBB1

Genes (35): ALDH1L1 ANGPTL7 ARAP2 ARRDC4 CACNA2D4 CAMP CCDC85A CD4 COLEC12 DAPK2 FBN1 FES FN1 GMPR GPNMB GUCY1A2 KCNV1 LIMS2 NPFFR1 PHACTR1 RDH10 RTKN2 SCARF2 SCG5 SLC24A2 SLC43A3 SLC5A12 SPP1 STK32B SULT1C4 SYNPR SYT10 TEK TFRC TMEM144
Column: iovs-66-5-4_s001.pdf-25-Ensembl_ID; iovs-66-5-4_s001.pdf-25-Gene_name

Genes (38): ADAMTS12 ADAMTS8 ALPL BHMT2 C1QTNF5 CACNA2D3 CAV1 COL7A1 CSF1 DCC DDX60 DPYSL3 FGFR1 FSHR GPM6A GYG2 HRH2 IGFN1 INHA KCNC1 KCNJ4 KIF26A KLHL14 LRRC3B MNDA MYLK OAF PAPPA PLAT SDC3 SERPINE1 SERPINF1 SOHLH2 STMN3 TGFBR2 WNT7B ZNF154 ZNF671
Column: iovs-66-5-4_s001.pdf-30-ENSG00000134121; iovs-66-5-4_s001.pdf-30-CHL1

Genes (30): A4GALT ADAMTS9 ANGPTL4 ANGPTL7 BCL3 BMPER CACNA2D1 CAMP CD44 CFI CHRM5 CNTFR CSF1 CYP26A1 DPF3 DTX4 DUSP26 FRMD7 GLIPR1 GPR37 KCTD12 LRRC8C MXRA5 PCDH19 RFTN1 RRAD SLC34A2 SOCS3 STMN3 SULF1
Column: iovs-66-5-4_s001.pdf-32-Ensembl_ID; iovs-66-5-4_s001.pdf-32-Gene_name

Genes (40): ACTN1 AHNAK2 ANGPTL4 ARRDC4 B2M B4GALT1 B4GALT5 C5AR1 CD44 CD74 FMNL1 GADD45A GFOD1 HAGHL HLA-DPA1 KCTD12 MUC1 MYD88 PBX3 PLEKHF2 PLOD2 PPP1R18 PPP1R3B PYGL RELB RGS9BP SBNO2 SEPTIN6 SERPINB8 SHC1 SLC11A1 SLIT3 SNTA1 SUSD6 TGM1 TIMP1 TNFAIP8 TYMP WAS YBX3
Column: iovs-66-5-4_s001.pdf-33-Ensembl_ID; iovs-66-5-4_s001.pdf-33-Gene_name

Genes (37): AQP5 CA9 CACNA1H CALD1 CASKIN1 CD302 CHN1 CITED4 COL16A1 CREB5 DSCAML1 EOGT EPAS1 ETV6 FAXDC2 GALNT12 IGSF3 JAG1 KIF18A KNL1 LRRC8C MYL12A OSCAR PDE11A PLLP PRKX RASGEF1B SAMD4A SDC2 SEC14L2 SELENON SERTAD1 SLC46A3 SPN SPSB4 STUM VAMP8
Column: iovs-66-5-4_s001.pdf-48-ENSG00000234996; iovs-66-5-4_s001.pdf-48-ACTG1P25

Genes (26): ANKRD1 CCL2 CDH5 DCC EDA2R HEPHL1 HRH2 KCNK3 KCNV1 KERA MBL2 MFAP2 NRG3 OAS2 PALM2AKAP2 PCDHA7 PRR5L PTN PTPRU SLC6A15 SLC8A2 SLIT2 ST6GAL2 TMOD1 USH2A ZNF423
Column: iovs-66-5-4_s001.pdf-80-ENSG00000087303

Genes (27): ANKRD1 CCL2 CDH5 DCC EDA2R HEPHL1 HRH2 KCNK3 KCNV1 KERA MBL2 MFAP2 NCOR2 NRG3 OAS2 PALM2AKAP2 PCDHA7 PRR5L PTN PTPRU SLC6A15 SLC8A2 SLIT2 ST6GAL2 TMOD1 USH2A ZNF423
Column: iovs-66-5-4_s001.pdf-80-NID2

Paper: PMC12054662
